Paper: PMC3500615
Gene lists read by software from the paper's tables and supplementary files (Rummagene). Names were converted to human gene symbols, whatever the organism studied; row order is not kept.

Column: v1.xml-Table_4-Region
Genes (25): PICALM, TP53, CCL3, CHRNA3, COMT, SREBF1, KCNJ6, HLA-DOA, HLA-DQA1, APBA1, ABCC2, CYP19A1, COX10, DSC1, CD36, RXRA, APP, MEF2A, MICA, NCAM2, BCR, HLA-A, ABCA1, KIF18B, CFH
